Paper: PMC13672884
Source: Rummagene, which extracts columns of genes from supplementary tables. Genes are given as human symbols even where the study used another organism, and not in the table's order.

Column: sj-docx-1-msj-10.1177_13524585261471335.docx-3-Nearest_gene
Genes (8): ABCB1, DDAH1, NRF1, SEZ6L, SMCO4, KLF3, FAM151B, OR4N2

Column: sj-docx-1-msj-10.1177_13524585261471335.docx-7-Gene
Genes (5): SLC28A3, LILRB2, SCN9A, PRKAG3, LPL
